Source: Rummagene, which extracts columns of genes from supplementary tables. Genes are given as human symbols even where the study used another organism, and not in the table's order.

Genes (9): MIP CRYBB1 CRYAA CRYGC CRYGD GJA8 EYA1 CRYBA2 CRYBB3
Column: v1.xml-Table_1-MutatedGene

Paper: PMC3683360
